Source: Rummagene, which extracts columns of genes from supplementary tables. Genes are given as human symbols even where the study used another organism, and not in the table's order.

Genes (15): E2F1, ERG, MYO6, BCR, MET, GMFB, DMTF1, SORCS1, MALT1, CCND1, SKP2, CREBRF, MDM4, KIT, RB1
Column: cancers-17-00026.nxml-Table_3-miRNAs

Paper: PMC11718816
